Paper: PMC13603038
Source: Rummagene, which extracts columns of genes from supplementary tables. Genes are given as human symbols even where the study used another organism, and not in the table's order.

Column: uxag057_supplementary_data.pdf-13-Target
Genes (17): ACTB CCL2 CLDN2 CLDN3 CLDN4 CLDN7 CLDN8 CXCL10 CXCL9 F11R FOXP3 IFNA4 IFNB1 IFNG IL10 IL17A IL6
